Paper: PMC8116241
Gene lists read by software from the paper's tables and supplementary files (Rummagene). Names were converted to human gene symbols, whatever the organism studied; row order is not kept.

Column: 10719_2021_Article_9980.nxml--Ubiquitin_ligase
Caption: glucose concentration and dicarbonyl stress, the abundance of 3 ubiquitin protein ligases were increased: E**2**  Ubiquitin ligases increased in cellular models of dicarbonyl stress in vitroUBE2OHECTD1UBE3CHUWE1CHIPRNF31 (HOIP)
Genes (5): HECTD1, HUWE1, STUB1, UBE2O, UBE3C
